Source: Rummagene, which extracts columns of genes from supplementary tables. Genes are given as human symbols even where the study used another organism, and not in the table's order.

Genes (178): GALNT8 LFNG POMT2 EOGT MGAT4C ST3GAL2 GALNT6 ST3GAL1 XYLT1 ALG5 FUT7 B3GALT5 POGLUT1 FUT9 MGAT5 PIGV GALNT10 B3GNT8 EXT2 ST3GAL6 ALG6 B3GNT2 GLT8D2 UGGT1 DPY19L2 GLT8D1 EXTL3 FUT6 ST8SIA6 HAS3 ALG11 FUT8 ST6GALNAC4 COLGALT2 B4GALT2 ST6GALNAC5 CHSY3 GYS1 CSGALNACT2 GYS2 ABO B3GAT1 PIGM POFUT2 TMTC2 HAS2 ST3GAL3 CHPF2 POMGNT1 ST6GALNAC6 B4GALNT1 MFNG ALG9 ST8SIA4 GCNT4 LARGE2 B3GALT6 PIGA ALG10B GALNT11 STT3A GALNT17 EXT1 FUT4 PIGZ GALNT5 B4GALNT2 STT3B B3GALT1 ALG1 MGAT5B GALNT15 B3GLCT ALG2 HAS1 GCNT2 B3GALT2 GYG2 ST6GALNAC1 B3GNT7 FUT3 ALG12 B4GALT3 B3GALNT2 TMTC3 UGT8 GALNT14 ST8SIA5 B3GALT4 MGAT4A MGAT4B ALG13 ST8SIA2 CHSY1 CSGALNACT1 B3GNT3 GCNT1 B3GNT5 C1GALT1 DPY19L1 GALNT13 QTMAN ST6GALNAC2 ST6GAL1 RFNG POMGNT2 MGAT4D GBGT1 EXTL1 GLT6D1 A4GNT B4GALT1 GALNT1 FUT1 DPM1 COLGALT1 PIGB ALG8 ALG3 CERCAM B4GALT5 B3GNT6 ST8SIA1 ALG10 POFUT1 XXYLT1 GALNT18 ST3GAL5 FKTN UGGT2 ST3GAL4 POFUT4 B4GALNT3 B4GALT6 GLT1D1 ST6GALNAC3 QTGAL TMTC1 B4GALT7 DPY19L3 B4GALNT4 UGCG POMT1 FKRP ST6GAL2 GALNT16 GCNT7 B3GAT2 OGT B4GAT1 TMTC4 ST8SIA3 GXYLT2 GYG1 B3GAT3 GALNT9 XYLT2 B3GALNT1 MGAT1 ALG14 B4GALT4 B3GNT4 GALNT3 B3GNT9 GALNT7 DPY19L4 GALNT2 GALNT4 MGAT2 FUT2 CHPF MGAT3 EXTL2 GCNT3 A4GALT FUT5 GALNT12 POFUT3
Column: DataSheet_1.csv--Unnamed_0; Table_1.docx-0-Unnamed_0

Paper: PMC10982401
